Gene lists read by software from the paper's tables and supplementary files (Rummagene). Names were converted to human gene symbols, whatever the organism studied; row order is not kept.

Genes (9): CXCL8, IL10, IL13, IL15, IL17A, IL2, IL4, IL5, IL6
Column: v1.xml-Table_2-Unnamed_0

Paper: PMC2939140
